Paper: PMC12752528
Source: Rummagene, which extracts columns of genes from supplementary tables. Genes are given as human symbols even where the study used another organism, and not in the table's order.

Column: mmc1.docx-1-marker_gene
Genes (23): PRL CPLX1 RLN3 PTPRC GHRHR CFD DOCK2 TSHB ISL1 DMBX1 DIO2 GRIK2 NR5A1 EMCN FSHB GNLY KCNQ5 LHX3 NDRG1 CRHR2 POMC DSCAM PGR
